Paper: PMC12520113
Source: Rummagene, which extracts columns of genes from supplementary tables. Genes are given as human symbols even where the study used another organism, and not in the table's order.

Column: KFLY_19_2572866.nxml-Table_1-MCPH_Designation
Genes (29): MFSD2A, BUB1, NCAPD3, LMNB1, CIT, CDK5RAP2, ZNF335, TRAPPC14, NCAPD2, LMNB2, WDFY3, CENPE, RRP7A, NUP37, MCPH1, ASPM, CDK6, SASS6, CEP135, CEP152, CPAP, ANKLE2, PDCD6IP, STIL, NCAPH, WDR62, PHC1, KIF14, COPB2
